Paper: PMC12512465
Source: Rummagene, which extracts columns of genes from supplementary tables. Genes are given as human symbols even where the study used another organism, and not in the table's order.

Column: 12964_2025_Article_2424.nxml-Table_2-Gene
Genes (10): FGFR4, FGF20, FPR2, FZD2, FLT1, SAA1, WNT5A, FZD6, RYK, FPR1
